Paper: PMC12887777
Gene lists read by software from the paper's tables and supplementary files (Rummagene). Names were converted to human gene symbols, whatever the organism studied; row order is not kept.

Column: BLOODA_ADV-2025-016812-mmc1.pdf-2-Unnamed_0; BLOODA_ADV-2025-016812-mmc1.pdf-7-Unnamed_0
Genes (8): ADA DCLRE1C IL2RG IL7R JAK3 RAG1 RAG2 TTC7A

Column: BLOODA_ADV-2025-016812-mmc1.pdf-3-Unnamed_0; BLOODA_ADV-2025-016812-mmc1.pdf-9-Unnamed_0
Genes (9): ADA CD3D DCLRE1C IL2RG IL7R JAK3 RAG1 RAG2 TTC7A
